Source: Rummagene, which extracts columns of genes from supplementary tables. Genes are given as human symbols even where the study used another organism, and not in the table's order.

Genes (6): TSHZ1, GUCY2C, SLC29A1, DOCK11, GAA, AGA
Column: pone.0248054.s003.docx-0-Start_codon
Caption: In contrast to the conserved core genes, the ncORFs were found on both strands (**S2 Table**)  Nonconserved ORFs (ncORFs) features of the Austropuccinia psidii MF-1 mitochondrial genome.(DOCX)  Click here for additional data file

Paper: PMC7951889
